Paper: PMC4907374
Gene lists read by software from the paper's tables and supplementary files (Rummagene). Names were converted to human gene symbols, whatever the organism studied; row order is not kept.

Column: NIHMS764326-supplement-5.xlsx-SuppTable3-Unnamed_9
Caption: formalin-fixed tumor specimens and peripheral blood leukocyte (PBL) samples from NSCLC patients (Supplementary Tables 1–**3**)
Genes (111): ADAMTS12 ADGRG4 AKT1 ALK ANK2 APOB ASTN1 BRAF BRINP3 CA10 CDH10 CDH12 CDH9 CDKN2A CHRM2 CNTNAP2 CNTNAP5 COL22A1 CSMD1 CSMD3 CTNNA2 CUL3 DCAF12L1 DCAF12L2 DCAF4L2 EGFR EPHA3 FAM135B FAT3 FGFR3 FRYL GPR158 GRID1 GRIK3 HCN1 HDAC9 HTR1A KCNA4 KCND2 KCNJ3 KEAP1 KIF2B KIT KRAS LELP1 LRFN5 LRRC4C LRRTM4 MAPK1 MET MYEOV NAV3 NF2 NFE2L2 NLRP3 NLRP5 NOTCH1 NSD3 PAPPA2 PCDH10 PCDH17 PDGFRA PDGFRB PDHA2 PDYN PDZRN3 PIK3CA PLPPR4 POM121L12 PTEN PTPRD PXDNL RAF1 RB1 REG3A RET RFX5 ROS1 RYR2 SALL1 SETBP1 SGCZ SLC1A3 SLC8A1 SLIT3 SLITRK1 SLITRK2 SLITRK3 SOX2 SPHKAP ST6GAL2 STK11 TG TNR TP53 TPCN2 TRDMT1 TRIM58 TRIP13 TSHZ3 TUBA3C VGLL4 XIRP2 ZFHX4 ZIC1 ZIC4 ZNF423 ZNF521 ZNF536 ZNF804A ZNF804B

Column: NIHMS764326-supplement-6.xlsx-SuppTable4_NSCLC_genotyping-Unnamed_6
Caption: targeted regions of our panel and that span a broad range of allele frequencies (**Supplementary Table 4**)
Genes (8): ALK CTNNB1 EGFR FBXW7 KRAS PIK3CA TP53 U2AF1

Column: NIHMS764326-supplement-3.xlsx-SuppTable1_original_design-Unnamed_1
Caption: expected to yield at least 8 mutations per tumor in 50% of NSCLC patients (**Supplementary Table 1**)
Genes (236): ABCC9 ABL1 ABR ADAMTS12 ADGRG4 AKT1 ALK AMOT ANK2 APOB ASB18 ASTN1 ASTN2 ASXL3 ATP11B BCL2 BRAF BRINP3 C6orf118 C9 CA10 CCND1 CD226 CDH10 CDH12 CDH18 CDH7 CDH9 CDKN2A CHRM2 CLDN11 CNTNAP2 CNTNAP5 COL22A1 CSMD1 CSMD3 CTNNA2 CTNNB1 CTSS CUL3 DCAF12L1 DCAF12L2 DCAF4L2 DCC DDR2 DDX1 DENND4B DMD EGFLAM EGFR EPHA3 ERBB2 ERBB4 ERICH3 FAM135B FAT3 FBN2 FBXL7 FBXW7 FGD1 FGF3 FGFR1 FGFR2 FGFR3 FOXP1 FRYL GABRA2 GABRA6 GPR158 GRID1 GRIK3 GRM8 HAPLN1 HAX1 HCN1 HDAC9 HRAS HTR1A HTR3E IGFL3 IL6R IQCJ KCNA4 KCND2 KCNJ3 KCNT2 KDR KEAP1 KIF2B KIT KLHL1 KLHL6 KMT2D KRAS LANCL2 LELP1 LMNTD1 LPAR6 LPL LRFN5 LRP1B LRRC4C LRRIQ3 LRRTM1 LRRTM4 MACF1 MAP2K1 MAP2K2 MARCHF1 MCCC1 MCF2L2 MCL1 MDM2 MECOM MET MKRN3 MPHOSPH8 MRGPRD MS4A3 MYC MYCL MYCN MYD88 MYEOV MYNN NAV3 NCAM1 NETO1 NFE2L2 NKD2 NLRP3 NLRP5 NOTCH1 NRAS NSD3 NT5C1A NTM NUP155 PABPC4 PACRG PAK5 PAPPA2 PCDH10 PCDH17 PDGFRA PDGFRB PDHA2 PDYN PDZRN3 PEG3 PHC3 PIK3CA PKLR PLPPR4 POLDIP2 POM121L12 PRIM2 PRKN PSPC1 PTEN PTPRD PXDNL RAF1 RB1 REG3A RET RFX5 RIT2 RLF ROBO1 ROS1 RP1L1 RPS4Y1 RYR2 S100A7 SALL1 SAMD7 SEMA6C SERPINB3 SETBP1 SF3B1 SGCZ SKP2 SLC12A7 SLC14A2 SLC1A3 SLC2A2 SLC45A2 SLC6A19 SLC8A1 SLIT3 SLITRK1 SLITRK2 SLITRK3 SMAD4 SOX2 SPHKAP SPTA1 ST6GAL2 STK11 SYT4 TARS2 TERT TG TGFBR3 TLR4 TNN TNR TP53 TP63 TPCN2 TPTE2 TRIM58 TRIP13 TRPC5 TSHZ3 TUBA3C U2AF1 UGT3A2 VSTM2A WDR7 XIRP2 ZAN ZFHX4 ZFY ZIC1 ZIC4 ZMYM5 ZNF236 ZNF423 ZNF521 ZNF536 ZNF713 ZNF804A ZNF804B ZNF831
